Paper: PMC12332781
Gene lists read by software from the paper's tables and supplementary files (Rummagene). Names were converted to human gene symbols, whatever the organism studied; row order is not kept.

Column: gg5c00038_si_001.pdf-37-Atom
Genes (17): C12orf57 C2 C3 C4A C5 C6 C7 C9 F2 F3 F5 H1-0 H1-1 H1-5 HMX1 PSMD1 RLN2

Column: gg5c00038_si_001.pdf-38-Atom
Genes (5): C2 C3 F2 F3 PSMD1

Column: gg5c00038_si_001.pdf-39-C4
Genes (6): C12orf57 C5 C6 C7 C9 F5
